Paper: PMC10170458 (part 1 of 3)
Source: Rummagene, which extracts columns of genes from supplementary tables. Genes are given as human symbols even where the study used another organism, and not in the table's order.

Column: 41586_2023_6003_MOESM15_ESM.xlsx-up-Gene_names
Caption: from two different studies19,20. Both protein and peptide analyses (Fig. 4b,c and Supplementary Tables **13**)  List of differentially expressed proteins between 5 cases and 7 controls. The p-values were calculated by applying two-tailed empirical Bayes moderated t-statistics on protein-wise linear models. P values were not adjusted for multiple comparisons
Genes (896): GPCPD1, PIGR, NBEAL2, DOK3, CD63, HPS6, LGALS9, PLOD3, TTC5, ITGAV, HSPH1, PIK3CD, MCM2, CSF1R, SMARCA4, SCPEP1, CDK6, FERMT3, DOCK10, POLR1E, ZFTRAF1, LRRC25, MNDA, LACC1, RRS1, HECW2, USP48, MTHFD1L, TUBGCP3, H1-2, HAUS5, GLS, PDCD11, ITGA2, AKAP3, RPL27, VMA21, GPR107, CA13, PTGIS, ICMT, PCYOX1L, TMED3, COL4A2, GTPBP1, GFAP, MYO1G, MOB2, DDX50, EFEMP2, HELZ2, FKBP10, VPS11, LNPEP, ITGAM, CELF2, AKAP17A, TTL, MYO1F, EPS8L3, ANTXR1, RBMS2, GNAI2, LRWD1, TESC, FCHO1, CD47, PRMT9, RAP1GAP2, C1QA, CXorf38, TCIRG1, HBG2, INTS11, SDCBP, RPA2, ALDOA, AOAH, CMA1, LTF, ELMO1, PTPN7, STAG2, MICAL1, AIFM2, SLC25A12, KCNAB2, CLC, TDRD7, DOCK8, TRAF1, DOK2, PLSCR1, SAMD9, TAX1BP3, PRG3, ME2, IFI16, PACS1, DGKA, SERPINA3, CORO1A, PLP1, CRTAP, GTF3C2, KPNA6, FCN1, MYH14, RAB27A, H1-5, MYEF2, MTR, CANT1, NAT10, KDM1A, EXOC3, SET, SLC15A4, CD84, ALPK3, G6PD, PROM1, EPB42, PAK1IP1, GNPDA2, GAS7, TLR8, GMFG, PLOD2, RTTN, RAP1GAP, HVCN1, MX1, ETF1, SH3GLB2, VSIG4, UAP1L1, MEST, HMOX1, RAP1B, VCAN, CA9, STX7, ARHGAP30, RRAS, TPM3, RHOG, ACOT7, DRAP1, ABR, SP110, METTL13, FBLN1, ROBO1, VCL, NUP155, KRT5, DBR1, PPP3CB, CAPS, FLII, PRMT1, RFC3, PDCD10, PRKCH, UTP25, HBD, SERPINE2, DNAJC10, MBP, WDFY2, BTK, GZMK, ISG20, GBP1, ANKRD22, PTPN1, MRTO4, TAGLN, MX2, TRIM47, GBP4, NADK, EXT2, RELN, ZFYVE26, TBXAS1, TMPPE, LEO1, POLR3D, AKR1B1, DEF6, GZMA, SMC2, KCTD10, KIAA0513, PIAS1, CD109, SWAP70, TRIP10, AP1S2, INTS8, TGFBRAP1, PTPRC, PRKCB, LYZ, STXBP1, RAB6A, ADIPOQ, RFT1, ITGA6, TOP2A, LAMB1, UCKL1, SHKBP1, HPS3, DHRS9, TPPP3, TRPV2, MPO, CLSTN1, DENND6A, UTP6, CAPG, NAIP, TIGAR, EXOSC3, OLFM4, NIBAN1, UPP1, ITGB5, TPM4, TIPE2, CLIC1, VRK1, MIS12, NUP93, FAIM, RAB27B, ATP2B1, AP5B1, ITGAL, ABHD17B, RAB25, SLFN5, NCSTN, PHACTR2, LCP1, NRP1, DOCK5, TLR2, TRIP13, URB2, KHDRBS1, MCM4, YEATS4, ASAH1, RABAC1, PPP4C, ARMC8, SGSH, MCM5, NCEH1, NEMF, YWHAH, TFRC, STXBP2, HPSE, CYLD, SERPINB10, METTL21A, CMSS1, TACSTD2, CFL1, CLCN7, KIF2A, TCIM, MRPL21, DDX39A, MICU2, ITGAX, POGLUT1, PLD3, AGRN, GBP2, PLEKHA2, GALNT7, ARHGAP10, CALHM6, PREX1, TOMM20, VKORC1L1, CYB561D2, NUP210, CCNK, EPCAM, PXDN, VAV1, CLEC11A, DMXL2, RCL1, HKDC1, ALOX5, NOL6, S100A9, CDK7, SERPINB8, GABARAP, MSI2, YBX3, IGFBP7, CASP14, EFEMP1, AP3B1, APH1B, KRT14, SPIN1, PDLIM7, LAMA2, FLG2, TPM1, BCL3, ICAM1, TMEM65, CLN3, AP4M1, GPX8, TUBB3, TIA1, TLN1, DLG3, ARHGAP1, AGO2, SEMG2, TBC1D10C, SAP130, ARHGEF18, HSPA2, C1QB, FBLIM1, GP1BA, HLA-DQA1, LOXL2, PYCARD, SMARCD1, DAPK1, CSK, SORT1, PFKM, TEAD1, FGD2, TOR4A, OSGEP, STRADA, NAGK, SLC25A6, GPNMB, ABCC4, DNAJB6, IRF5, NTM, FKBP15, KRT7, S100A12, EIF3M, GM2A, HK2, ANKRD13A, DDB2, ITPRIP, WDR6, GYG1, RADX, ATG13, YKT6, TUBGCP4, FHOD1, IMPDH1, SYNGR2, S100A8, TSR1, C1QTNF5, KRT10, RRM2, PTK2B, DDX55, EXOSC2, ARHGEF1, INTS6, RASSF2, NLRC4, MRAS, THOC3, PARP4, KRT17, POLD1, PIGS, HSDL1, C7, WARS1, LMBRD1, LRCH1, ACTR2, FKBP9, HDAC7, PSPC1, DPYSL2, MRRF, PIP5K1C, IDUA, ARPC1B, C5AR1, MTHFD2, LXN, RAB34, NPEPPS, IL18, SERPINB1, VPS13C, SNRPA, ARHGDIB, CARMIL3, RAP2B, NCDN, CNOT1, TRIM26, NCF2, TMEM201, ATL1, SAMHD1, ARHGAP9, NCK2, KLC1, PKM, PLCB3, MSR1, GPD1L, CPSF2, GPD2, RBM12, SLC75A1, NFYC, HARS1, IPO7, CD248, PINX1, KIAA0930, PGM2L1, TACC3, RAB3D, ARAP1, MACROH2A1, FABP5, MYADM, PPP1R9B, DICER1, TAP2, EXOSC7, ADSL, DNM1, SAMD9L, SLC35E1, MYO9B, TUSC3, TELO2, PYCR2, TNFAIP2, TCL1A, PFN1, ARHGEF2, ARPC5, STK11IP, ZMIZ2, CEP120, ANXA5, DNMT1, EOGT, IGF2BP2, PDE1A, UBL3, RRM1, RABIF, CDC27, LMCD1, COTL1, CAP2, PTK7, SLC1A2, UNC13D, CDC73, CMTM6, TOP1, BPI, FGR, SELL, PRAM1, MMP9, ATP2A3, IMPA1, FLNA, RFC5, ATG7, SNCB, ME3, MFF, ADA, ARHGAP26, ATP7A, VWA5A, CDKAL1, FABP4, HLA-DRB1, PADI4, RNF214, IL4I1, MAPK13, LCN2, CEACAM6, DCN, SESTD1, NQO1, NCAM2, KLC2, RANBP9, HS2ST1, KRT6A, BST1, MMP14, PECAM1, CREG1, HOOK3, ITGA5, IKBKE, PLXDC2, PYCR1, AP1G2, IQGAP1, STAT1, OXCT1, PRAF2, AZU1, QTRT1, P2RX4, RUVBL2, RAI1, CPM, RAD1, RPL35, PRDM1, HK1, SIRT2, NPL, MMP2, LYN, PFKP, ARHGEF6, PLCB2, KPNA2, NCF4, ADAP1, FAR1, COL6A2, SYNJ1, RIPOR1, ADAMTS2, C1QC, TSPAN14, CCDC6, CD72, SERPINE1, RIOX1, POLR1B, LRRC32, THBS1, SMARCA5, ANXA3, POGLUT3, COL14A1, GRAP2, FLRT2, ITGA11, EPS8, CTDSPL2, MAPK3, CBR1, KRT1, MMP8, TRAPPC4, PTPRJ, AAAS, METTL9, MYH10, SPTAN1, GNPDA1, VWF, CSTF3, CHIT1, SCRN1, ANKRD13D, TRIM22, FLNC, SYNGR1, FEN1, RAB31, PLTP, MAPRE1, PTPRG, FBLN2, HLA-F, MRPL12, AKAP8, HK3, ACAP2, PDCL, ALDH3B1, INPP5D, TUBB6, BCAT1, LRR1, ROGDI, GCA, SARM1, GEMIN5, UBASH3B, STX11, ATP6V0D1, TUBB4A, CASP1, TRIM16, THBS2, USP11, SLC25A24, ABI3, NFAM1, HLA-C, PDE6D, MOXD1, SMC4, DOCK11, CD38, SLC16A3, TRAPPC14, NUMA1, MTA2, CD55, PSMG4, MAPK1, FAM76B, SLC2A3, CHMP4A, BRI3BP, DDX23, HCK, HDDC2, TOP2B, PSMB9, NUDT3, IKBIP, MZB1, CD74, SRC, PDE5A, MLKL, CLIP2, HLA-DQB1, PTX3, DCD, IKBKG, LTB4R, AP3M1, P4HA2, ACTG1, INTS10, PRTN3, ZHX1, SPECC1, PRKCD, SERPINB6, CYTH4, EPX, CYTH2, TMEM231, RETN, SCD5, NIBAN2, GBP5, ELMO2, STK38, RFTN1, MALT1, ELANE, ATP6V1E1, GFOD1, HLA-DRA, EDF1, KRT2, DAPK3, NEDD1, HLA-DRB4, PDGFRB, EVL, RBM15B, ICAM3, ALPL, GRB2, COL12A1, RPL13A, SLC3A2, OMD, SPINT1, SERPINB9, MATN2, NPM3, SHOC2, RCC2, MCM7, CTSS, TGFBI, ENG, P3H1, ATP2C1, GEMIN4, IGF2BP3, GNG2, USP3, CHI3L1, DLGAP4, LDHB, ERGIC2, MYOF, TAP1, MAGED2, POLA1, NFASC, MOB1A, PARVG, MAPKAPK2, DDX59, RAB5C, APOBEC3G, FRYL, STX12, SERPINH1, RENBP, MCM6, ATP6V1D, TGFB1, GDPD1, MEAK7, SDF2, CDH6, TCP11L1, CCDC88B, ASNS, COMP, RPL22L1, PDP1, ULK3, LCK, DHX15, MAP4K1, SLC25A25, PADI2, ATP11A, ITGB2, H4C1, RAC1, TIMP2, CRLF3, HAPLN2, DNASE1L1, RNASEH2A, RAB32, GALC, RECQL, GLIPR2, ACOT11, DIS3L2, ACYP1, SSRP1, OSBPL3, ATP6V0C, COMMD7, LILRB4, FPR1, PTPRE, LIMK1, PLP2, TAPBP, NPC1, SLC12A9, ANXA8, ITGA4, SKAP2, TBC1D22A, SLAMF6, LCP2, WDR82, DDX60, RASSF4, COL6A3, FHIP2B, KRT23, BAK1, LILRB1, TIMP1, ENTPD1, PLOD1, EPS8L1, GDF2, PLCG1, APOBEC3C, SMPD4, BLMH, COLGALT1, TYMP, NSUN2, TGM3, RRAGC, GNS, LILRB2, GSDME, LTBP4, H1-3, TMCC3, LAMTOR4, PTPN6, HBG1, P3H3, LLGL1, C2CD2, MACROH2A2, PRIM2, PIP4K2A, SMG8, GSK3A, ISYNA1, MVP, H3-7, ACP5, RP2, EPHA2, NECTIN2, AACS, PLCG2, COL6A1, SYTL1, SPEN, DPP8, MOB3A, GZMH, PPP1CB, GMIP, OGFOD3, SLC15A3, KIF5B, GTF3C4, OAS3, PLCXD3, MAGOHB, FCHSD2, SLC4A2, AEBP1, PKN1, DOCK2, ANXA1, ACSS1, FUT8, PAPSS1, ARHGAP4, CWC22, ACE, VNN1, QSOX1, SAV1, PIGT, ITPR1, SUSD2, RGS19, ACTBL2, F13A1, ST14, C2CD5, IRAG2, APLP2, NT5DC2, FN1, PARVB, TNC, METTL5, ARHGAP25, BLVRA, SVEP1, PDGFRA, TOR1AIP1, PML

Column: 41586_2023_6003_MOESM15_ESM.xlsx-down-Gene_names
Genes (1198): MIEN1, STX17, GCLC, SULT1E1, TXNRD2, IDH1, TTC38, ALAS1, TCEA3, GRHPR, PHKG2, DIAPH1, CHP1, DBNL, HCCS, ECHDC1, GNB4, LYRM7, NT5DC1, TMOD1, PDIA4, GYS2, MLX, PIN4, CMPK1, ABCA6, MYL6, C8orf82, SAT2, CXCL12, ENOSF1, CA5A, FYCO1, ASGR1, PROC, BCKDHB, UGT1A4, CPS1, SLC13A5, ABLIM1, MTHFD1, ASL, FRK, OS9, ARMC1, MLYCD, SPAG9, CA14, STARD10, COA4, APOM, PRKAR2A, SF3B2, GON7, HADHA, LSS, RNF14, AGMAT, IL6ST, FLYWCH2, RPS10-NUDT3, DDAH1, PEA15, AKR1C4, PLEKHA5, ZNF326, CENPV, CYP27A1, VASP, MRPL44, ATP5PF, CNPY4, MCFD2, CLINT1, IYD, MGLL, IARS2, HSPA9, C1R, SCRN2, IMPACT, RXRA, TMED2, EIF4E3, ACMSD, GNE, SEC14L2, ZC3H4, CLRN3, PRG4, UPB1, AHNAK, ACADS, SLC30A1, ALDH5A1, JPT1, PCYT2, SON, PCYOX1, ENTPD5, COXFA4, SCAF11, DBT, AFMID, CMC2, GLOD5, TMT1A, CYP2E1, TARS2, PLEKHA6, ALDOB, CFL2, CES3, MTFR1L, NHP2, ESD, HPR, GRB14, RHBDD1, ACAD11, ETFB, SLC27A4, ZNRF2, CNBP, SEC13, ST6GAL1, HMGCS2, BCHE, EXOC3L4, SACK1H, CYP2C8, SLC38A4, CBR4, CARHSP1, CFB, SPATS2L, TIMM8B, PIPOX, COQ9, SPP2, CAT, SFXN1, CYP8B1, GORASP2, POTEI, LARP1B, MARVELD2, PGLYRP2, MMUT, UBAP2L, C6, CTCF, D2HGDH, NAGA, TBL1X, FKBP2, RCN1, ACBD4, MT2A, SERBP1, ADHFE1, ADK, CPT2, PPFIBP2, SREK1, BCL2L13, MRM3, ZFYVE1, PTGR1, SLC26A1, MSRA, CAMSAP3, TCEAL4, HINT1, LSM14A, RBM47, AK4, ELOA, DBI, MTSS2, CNPY2, AGL, MSMO1, SUCLG1, WASHC2C, DHCR7, ACY3, HSD17B13, PDLIM2, IGFALS, ACSM2A, CFHR1, RARRES2, NUCB2, BAIAP2, PAPSS2, PPM1K, SAR1B, ABHD14B, DNAJC12, HOGA1, RHOB, OTUD7B, CLU, GNMT, CBX5, MARCKS, NOMO1, HADH, C1orf50, LRRC47, ACY1, LSM3, BTD, ARMC10, USP30, DNAJA2, KIAA1671, SLC39A11, MAOA, MPDZ, TMEM63B, IRS1, ASS1, DNAJC25, MCCC1, CRAT, SH3D19, COX6A1, INHBC, TINAGL1, VWA8, ACSM3, ZCCHC8, CYP3A4, LAD1, ADH1A, ENPP1, ABHD2, ALDH8A1, COX5B, NOLC1, OXLD1, THNSL2, COX6B1, SNRPC, AIFM1, CYP1A2, RGN, SAFB, ACACA, COX17, SLC2A2, CEACAM1, TBL2, MTTP, PHLDB2, GIPC2, ATP5PD, UQCRH, TRMT10C, TIMM10, MRPL41, ACADM, SYNPO, CMBL, GAS2, DHTKD1, DHRS1, RALGPS2, SLCO1B3, OCIAD2, AIMP2, CYP39A1, NDUFA5, EIF3J, C9, FDFT1, ZBTB20, SEPSECS, BLTP1, ERF, MTX1, AMDHD1, C1RL, ECHS1, ABLIM3, SH3BGRL2, SLC27A2, GLYCTK, TAT, HPD, GLB1, PON2, HSPB1, TPD52L1, TTPA, ADSS1, GFM2, GPALPP1, HSD17B7, SLC38A10, POFUT1, ACOX1, NOS1AP, SOWAHC, FASN, ACSM5, NUDT5, CCDC12, CHDH, BPHL, FMO5, FTCD, GLOD4, PTRHD1, BAAT, ERLIN1, PNPO, CHCHD4, MCCC2, CRYM, SMOC1, PHYH, DFFA, EIF5, UROC1, NOL3, NUMB, SLC16A7, PIK3CA, ALDH1A1, HNMT, ITPR2, TXN2, KCTD21, CTH, EIF1, LARP4, KIAA1217, RWDD4, TOR1AIP2, MYCBP, MCEE, NAGS, LSR, APOC3, PKP2, SERPINF2, MBD1, TOM1L1, ETFA, AHCTF1, PYGL, ACP6, AMBP, TMED10, DMGDH, VSNL1, TGOLN2, REEP6, SLC25A3, GCKR, HPGD, SELENOO, ALAD, C3, BASP1, ENO3, AKR1C2, VIPAS39, FABP1, SLK, GSTA4, HADHB, METAP2, ABHD10, ACTN2, SYNJ2BP-COX16, CLPX, GGCX, CES1, ASPDH, OCLN, REEP5, GPRC5C, MIX23, PLG, ALDH1L1, SRCIN1, PTMS, KIF13B, MPHOSPH6, CNN1, A1CF, OPA1, FAM114A1, ASPG, GSTA1, RDH10, FAM185A, PEX5, DCAF11, STAM2, SDHAF4, RSRC2, SLC6A12, GC, PEBP1, SDF4, DDI2, NUBP1, ATXN2L, ALDH2, CYP1A1, ACOT12, SLC25A22, TEX264, NDRG2, GLS2, MACROD1, SEC23IP, DECR2, RHOT1, NUFIP2, MIA2, AKAP12, KANK1, PRKAB2, COA6, SLC22A1, PTGR3, COBLL1, FECH, TIMM13, PTGES3, PCNP, LDHD, CNOT12, BCAS3, SPTBN2, ARPP19, ALDH4A1, ETNPPL, ARG1, ATG16L1, GPX4, TJP2, HIGD2A, KIF1C, MGST1, AKR1C3, RDH5, GLUL, ALDH9A1, HSDL2, IRS2, MRPS18B, SERPINA7, STEAP3, SORD, ACAT1, RRBP1, PCK2, DNAJB1, TMT1B, CBR1, GPT2, CYP2J2, EHHADH, NRBF2, GALT, GBA3, PACSIN3, ELOC, SERPINA11, COX5A, PDAP1, NUCB1, MT-CO3, ITPRID2, MYO1B, SUMO4, MAVS, AOX1, SLCO2B1, AHCY, ACTA2, CGNL1, MTMR10, GALNS, SKP1, NEDD4, NUDT7, MIER1, PALMD, MTDH, P4HB, PIR, ACADL, EARS2, NOL10, AGMO, PYM1, LIMD1, AMACR, DDC, SUOX, FAAH, NDUFV1, ANO1, SRSF5, C2orf72, NDUFA7, LRRFIP1, AVEN, SDC1, ATXN2, CADM1, PMM1, NNT, PGRMC1, SLC30A10, HSPA1L, RBP5, IVD, NPLOC4, SCYL3, CTNNA2, BAG4, ACTR1B, DCAF8, ACOX2, ACOT2, PANK1, NAMPT, CYP4F12, THNSL1, GRPEL1, ADH5, NENF, PCTP, LHPP, HMGN1, RMDN2, ABCC2, ANKRD28, HAAO, SDF2L1, MPI, SDS, CD2AP, CFHR5, CHAMP1, TUBA1A, MMAB, F9, DNAJC21, NAP1L1, BHMT, ATAD1, SLCO1B1, SYAP1, FBXW5, GNPNAT1, ACAA1, CYB5A, HAL, BBOX1, AKR7A3, COMT, BID, LGMN, AGFG1, MT-ATP8, SLC22A9, HACL2, SARDH, CYP2A6, PIK3AP1, AASS, DPYS, LPIN2, NAPRT, PRDX3, RPLP2, CGN, HMGB1, HIBADH, TNS2, ETFDH, PSMF1, DMAC2L, HCLS1, ARHGAP35, RPS17, KNG1, ALG13, PLAAT3, HPN, GSTO1, LAMTOR1, INSR, PTPRF, PPP2R1B, PCBD1, PMPCA, LIME1, PLPBP, BSDC1, FHIP1B, FH, SORBS2, PPP1R11, MAP7, NAP1L4, PPP6R2, RWDD1, ECI2, SMAD4, CIRBP, SRSF9, ACSS2, EIF4EBP1, MSRB2, ZNF638, ARPC1A, BHMT2, EIF4E, GSTA2, PZP, CYP4F11, PDIA5, FUOM, FIP1L1, F11, CRYL1, LANCL2, ACACB, ALDH3A2, RBP4, PAIP1, ECHDC2, ORM2, NDUFS6, GPT, ETFRF1, CDC42EP4, GPAM, GPHN, ACSF2, VKORC1, KYNU, AK3, CYP4F3, TOM1, GLDC, CYP2B6, UBE2L3, HSPD1, MCRIP1, SCYL1, MOCS3, ORM1, ADH6, PPP1R3B, ATAD3B, MECR, SDHA, FAM114A2, OCIAD1, HSD17B10, EPHX2, APOA5, PPA2, SCLY, UGT1A7, SLC22A7, NSUN6, PPHLN1, OSBP, ANGPTL3, VPS13D, ANG, HGD, CTTN, TPD52, SELENOP, MIA3, RTN4IP1, MME, CCS, SAP18, PRXL2A, TDRKH, FGD4, MEMO1, PEX6, DHCR24, ACO1, TBCEL, HBA2, GRAMD4, UBA5, RPL37A, NDUFAB1, PC, CFDP1, OTC, MRPL54, BCAP29, GYG2, UGT2B17, ACADSB, ACSM2B, ASPA, SLC4A1AP, NMT2, ZKSCAN1, SLC9B2, PELO, VTN, YIPF5, F7, CRADD, NBEAL1, SEC24B, FMO4, PLIN5, HMGCS1, HDLBP, VAPB, GJB1, NGEF, GPD1, SLC2A9, HRG, AKAP1, EIF1AX, ACOT13, VPS26B, BCKDK, IK, SH2D4A, SDHAF3, GALK2, NDRG1, SLC7A2, RABL3, FCSK, AMPD2, SLC25A16, CHN2, PRKAB1, CYP2C9, SEPHS2, MGMT, WWP1, PSMB5, NSDHL, SULT1A1, BANF1, TBCA, AKT1S1, PLEKHA1, LYRM1, EVA1A, CISD1, TECR, FAM162A, UQCRB, MAOB, GBE1, RETSAT, EIF4A2, GCHFR, RPS15, AMT, SLC27A5, SLC25A4, PCDH1, ATP11C, CDV3, OTULIN, RABEPK, SNTB1, AMN, NADK2, DSP, PLIN1, FBH1, UGT2B7, TIMM9, PFKFB1, HSD17B6, AARS1, EPS8L2, NHLRC2, COASY, PRDX5, SLC25A42, PAWR, ALDH6A1, TST, AGXT2, TPMT, GNG11, GALE, ESPN, QPRT, PALM2AKAP2, AGPAT2, SULT1B1, CLCC1, EI24, ARFGAP2, DAO, FBP1, SART1, MVK, MTM1, MASP2, HSD17B2, GLYATL1, UGP2, MST1, ASMTL, C4B, SNCG, BDH1, PHYHD1, GATM, MPC2, ACSS3, APOC1, SQLE, KLKB1, SYNRG, BORCS5, UGT2B4, CALML4, NUDT9, HSCB, SPRYD4, MAGI1, MAT2B, HSD17B4, TIPE1, F2, NUDCD2, BOLA1, SDE2, MAT1A, UGT1A6, LAMTOR5, SFXN5, PRDX6, SHC1, LONP1, CDKN1B, SCARB1, ACAA2, MMAA, TTC33, SELENBP1, PALM3, PLXNB1, ACBD5, PDLIM5, DNAJA1, ARHGEF10L, DNAJB4, KGD4, RNF7, HSD17B8, HAO1, C12orf43, SDHB, PEX14, LMO7, UCHL3, HDGF, TFR2, ST3GAL6, XYLB, LACTB, TANK, HSD11B1, CD99, DHRS4, ACOT4, TIMM8A, PON3, PNN, AKR1D1, PECR, PCCA, TUBB8, DAZAP1, CYP4V2, ATOX1, PDIA6, NMT1, SCP2, DNAJA3, RBX1, CLYBL, MINDY1, AKR1A1, SLC38A3, SHMT2, SORBS1, TMSB4X, CFD, NIT1, PCCB, LPA, UGT2B15, EIF1B, NDUFA10, PTDSS1, SPR, UBQLN1, MVD, SGK2, NDUFB1, PTGR2, F12, ACAT2, YLPM1, SSR4, NDUFAF5, KNTC1, HIBCH, BKGD, GAMT, RANBP1, GCAT, KMO, PGPEP1, TACO1, SLC39A14, MPST, ALDH1B1, AKR1C1, AADAC, CXADR, GCLM, TFB2M, GATC, COQ5, MLIP, COBL, ABCB11, PHGDH, DCXR, PKP4, RIDA, ADI1, RDH16, TCF25, GSTZ1, UQCRC1, CRIP2, HMGN4, IBA57, QDPR, SMIM1, HINT2, RHPN2, AADAT, SLC31A1, NT5E, IL1RN, GFM1, ATPAF1, SEC16A, GAB1, ZHX3, FAH, HOOK1, CYP2C19, EGFR, PDXDC1, GPX2, AS3MT, POLR2D, CTSF, CYP4A11, XDH, NUDT8, FMO3, CRTC1, FAHD1, ISOC1, HACL1, TMEM126A, BCO2, A1BG, PGM1, ZRANB2, C18orf32, TSC22D1, NSFL1C, BCCIP, HNF4A, CHMP2B, MARCKSL1, PSAT1, EHBP1, DDX24, ERLIN2, NUDT15, PPCDC, SRA1, TDO2, STBD1, FMR1, HEBP2, DECR1, PRPSAP1, GDA, EBP, AHCYL1, PRODH2, APOA1, CDC42EP1, NDUFC1, CROT, AGXT, FN3K, PPFIBP1, TPT1, SEC14L4, IQGAP2, HAGH, ACSL5, APOH, GLRX5, MOCS2, TTC36, BOK, JAGN1, MATR3, ADH1C, UGDH, NUDT6, MTFP1, G3BP1, PSMA3, PON1, LRMDA, PID1, UGT2B10, COQ3, TFPI, PPP5C, HYPK, HAO2, NIPSNAP1, COQ8A, FNDC3A, BCAS2, NLRX1, GLYAT, PHKB, PHKA2, HMGCL, TTPAL, CES2, SHMT1, L2HGDH, ATPAF2, THRAP3, SULT1A2, RPL36AL, MCC, SLC25A13, HP, GPLD1, SULT2A1, GALK1, MCRIP2, NLN, PPL, APOA2, CDC26, EIF2D, SLC37A4, OPLAH, CYP4F2, PAN2, SIRT3, ACAD8, OGDH, FARP2, RBKS, MARS2, TRIR, MBL2, KLC4, CIDEB, PBLD, MMACHC, SLC25A20, PSD3, STIM1, CA2, PSMD9, CAST, COQ6, CCDC25, SELENOK, ADH4, GLUD2, TBC1D17, SUCLG2, HACD3, RBSN, ADIRF, ISOC2, SF3B5, DIAPH2, PEX1, BCKDHA, FGGY, HNRNPM, FAF2, PMVK, VPS25, DHRS3, IDH2, EIF4G1, RBM10, REPS2, PRPS1, UBFD1, PGAM1, NDUFB8, HSBP1, PCK1, SDHAF2, UAP1, DNAJC1, ZFYVE19, TUBA4A, FDX1, ABAT, FDPS, GLUD1, EIF4B, GCK, LASP1, ECHDC3, PDSS2, GCDH, KHK, SLC25A15, CBS, H6PD, NUP153, SUGCT, RAP1A, CDA, ALDH7A1, RMND5A, CTNND1, RBM25, AGFG2, ALKBH7, PPP1R12C, UQCR11, TTR, ZNF428, PHC3, ETNK2, AP2S1, GCSH, ACSL1, CIAO1, FBP2, FAM177A1, ENSA, RILP, OGDHL, PRORP, CYC1, DCAF6, LIMA1, PDXK, PEX19, PAH, CSRP1, BCLAF1, RPLP1, PLIN4, EPHX1, PRKAA1
